Paper: PMC12202064
Gene lists read by software from the paper's tables and supplementary files (Rummagene). Names were converted to human gene symbols, whatever the organism studied; row order is not kept.

Column: 5545892.f1.docx-1-Adipogenesis
Genes (9): FABP4 APOE SOX9 TIMP3 COMP COL11A1 PPARG RUNX2 ACAN
